Paper: PMC8072898
Gene lists read by software from the paper's tables and supplementary files (Rummagene). Names were converted to human gene symbols, whatever the organism studied; row order is not kept.

Column: table4.xlsx-Sheet1-Unnamed_2
Caption: Click here for additional data file
Genes (125): CD86, SLC5A2, LTA4H, MMP1, CD163, CDKN1A, CYP3A4, BCHE, EIF4A1, SOD1, SCN5A, ADRA1A, IKBKB, SLC6A2, SLC28A3, PPARA, CCL2, ABAT, SLC6A3, HMGCR, MAPK1, PLA2G4A, RELA, AKR1C1, CYP1B1, PLA2G2E, CHRM3, SNCA, BCL2, CD247, ICAM1, KCNH2, NR3C2, CCL16, ADRA2C, BAX, MGAM, PGR, PRSS1, TDP1, TAS2R31, TYR, CBR1, ADRB1, PTGS2, ESR1, EIF6, CD80, SLC6A4, SREBF1, CYP1A1, ADRB2, SLC5A1, TIMP1, KDR, ADH1B, GOT1, PRSS3, CASP9, EPHB2, CHRM1, TP63, GRIA2, F7, NOS2, CCND3, PLAU, MMP7, NCOA2, IL2, MTTP, IL4, NOS3, FASN, ABCG2, AKR1B1, AKT1, NFATC3, CCL11, ADIPOQ, HSD17B1, CES1, ESR2, MAOB, NCOA1, VCAM1, SOAT1, PTGS1, CASP3, ADH1C, MAPK3, SOAT2, F2, MAPK8, LYZ, JUN, STAT1, PLB1, APOB, ABCC1, CHEK1, C5, CAT, ADRA2B, UGT1A1, GSK3B, MMP9, ACHE, GABRA1, CCR3, IDO1, GSTP1, AR, ADRA2A, HMOX1, CHRM2, CTRB1, TIAM2, CREB1, LDLR, PPARG, C3, GSR, ADRA1B, MAOA

Column: table6.xlsx-Sheet1-The_overlapping_gene_symbols_between_disease_LI_and_drug_CRP
Caption: Click here for additional data file
Genes (117): CD86, PRSS3, APOB, MAOB, ACHE, AKT1, TYR, NOS3, ADIPOQ, CD247, ESR2, MAPK3, SLC6A4, ADRA2B, KDR, BCL2, PRSS1, CASP9, MAPK1, HMOX1, HSD17B1, CCL16, SLC6A2, TP63, PLA2G4A, RELA, NOS2, MMP9, SOD1, TDP1, NR3C2, GSTP1, ADH1C, MTTP, STAT1, IL4, SLC6A3, ICAM1, ABAT, CHRM2, TIMP1, CAT, ADRA1B, LDLR, NCOA2, CASP3, CD163, PGR, IL2, SLC5A1, F2, TIAM2, CHEK1, SCN5A, KCNH2, CCL2, CBR1, ESR1, JUN, BAX, ADRB2, CHRM1, CCR3, PTGS2, SLC5A2, SNCA, AR, MAOA, SOAT1, CYP1A1, EPHB2, CCL11, VCAM1, EIF6, ADH1B, MMP1, HMGCR, LTA4H, GSR, LYZ, AKR1B1, C3, CHRM3, IDO1, PTGS1, ABCG2, ADRB1, NCOA1, UGT1A1, C5, PLAU, MGAM, ADRA2A, MMP7, CREB1, GSK3B, CYP1B1, CCND3, GOT1, GRIA2, PPARA, BCHE, GABRA1, SREBF1, ABCC1, FASN, ADRA2C, CD80, ADRA1A, F7, MAPK8, PPARG, CDKN1A, CYP3A4, AKR1C1, CES1, IKBKB

Column: table7.xlsx-Sheet1-Unnamed_18; table7.xlsx-Sheet1-Unnamed_27
Caption: Click here for additional data file
Genes (115): STAT1, TIAM2, LYZ, ABCC1, NOS2, APOB, ADH1B, BCL2, BCHE, MAPK1, PRSS1, MMP9, CYP3A4, ADIPOQ, CREB1, CHRM2, IKBKB, MAOB, CD80, ADRB1, PTGS2, LTA4H, ADRA1A, EPHB2, SLC5A2, AR, UGT1A1, ESR2, ADH1C, GSR, ADRB2, CASP9, TIMP1, SREBF1, CD86, SOD1, SLC6A2, CBR1, PGR, VCAM1, IL4, TP63, CHEK1, CYP1A1, CCR3, CAT, NOS3, C3, SCN5A, MGAM, CCL16, GABRA1, CD247, JUN, BAX, IDO1, MAPK8, PRSS3, F7, MMP1, SLC6A3, SNCA, CCL2, SLC6A4, AKR1C1, HSD17B1, KDR, CES1, ADRA1B, MAPK3, CDKN1A, ICAM1, MTTP, ADRA2C, PPARG, TYR, NR3C2, CASP3, CCND3, FASN, CCL11, CHRM1, HMOX1, MAOA, RELA, ADRA2B, F2, SOAT1, CYP1B1, PLA2G4A, MMP7, ESR1, NCOA1, PLAU, CD163, AKT1, GRIA2, GOT1, SLC5A1, LDLR, PTGS1, HMGCR, ADRA2A, C5, IL2, PPARA, CHRM3, AKR1B1, KCNH2, NCOA2, ABCG2, ABAT, GSTP1, GSK3B, ACHE

Column: table8.xlsx-Sheet1-Unnamed_0
Caption: Click here for additional data file
Genes (25): STAT1, ESR1, IL4, ICAM1, PTGS2, MAPK8, CCL2, NOS2, IL2, VCAM1, AKT1, CREB1, HMOX1, CAT, NOS3, JUN, ADIPOQ, MMP9, MAPK3, CASP3, PPARG, AR, RELA, MAPK1, F2
